Paper: PMC9536645 (part 9 of 15)
Gene lists read by software from the paper's tables and supplementary files (Rummagene). Names were converted to human gene symbols, whatever the organism studied; row order is not kept.

Column: ppat.1010867.s011.xlsx-S1_File_sheet_I-HUGO_ID
Genes (372): AAR2, AARS1, ABCA7, ABCC9, ABITRAM, ABLIM3, ACOD1, ACSM1, ACTL6A, ADAM8, ADAMTS4, ADAMTS9, ADAR, ADM, AEN, AGO1, AGRN, AKAP5, AKTIP, ANKFY1, ANPEP, AP1G2, APBB1IP, APOD, ARID3A, ARID5A, ASB13, ASCC3, ATF3, ATG101, ATP10A, AXL, B2M, B4GALT5, BATF2, BMPER, BPIFB1, BST1, BST2, C3AR1, C6, CASP8, CCDC25, CCDC9, CCL2, CCL7, CCNG1, CD274, CD40, CD74, CDH1, CDHR4, CDK19, CDKN2C, CELSR1, CFAP91, CHMP4B, CLCA1, CLIC1, CMPK2, CMTR1, CNKSR1, CNOT12, COL4A1, CORO2A, COX7A2L, CP, CPED1, CRYBG1, CSF1, CSRNP1, CTNS, CTPS1, CTSA, CTSB, CTSC, CTSZ, CX3CL1, CXCL10, CXCL14, CXCL16, CXCL9, CYBB, DAXX, DBNL, DCP2, DDX24, DDX49, DDX60, DENND4B, DEPTOR, DHX58, DNAJA1, DTX3L, DUSP4, EIF2AK2, ELK3, ELOVL1, EMILIN1, ENC1, EPHA2, EPSTI1, ETNK1, EZR, FAF2, FAM13A, FES, FHAD1, FNDC3A, FOXF2, G3BP2, GADD45B, GBP5, GID4, GNB4, GRN, GTF2F1, HAP1, HCK, HDC, HELZ2, HERC6, HK2, HK3, HLF, HSP90B1, HSPA5, ICAM1, IFI44, IFIH1, IFIT2, IFNLR1, IFRD1, IFT20, IL17RA, IL18BP, IL1RN, IL2RA, IL4R, IRF1, IRF7, IRF9, ISG15, ISG20, ITGAV, ITGB3, ITGB6, ITM2C, KDM2B, KHNYN, KRT18, L3MBTL3, LBH, LCN2, LDHA, LDLR, LGALS3BP, LGMN, LIMCH1, LPCAT4, LRRC25, LTF, LTO1, LY6E, LYN, LYVE1, MAP3K20, MBD1, MEF2C, MFGE8, MGP, MGST1, MISP, MITD1, MLKL, MMP14, MN1, MOV10, MUC4, MUC5B, MXD1, MYD88, NABP1, NCSTN, NLGN2, NLRC5, NLRX1, NMI, NOD1, NOD2, NOTCH2, NPR1, NR3C2, NT5C3A, NXN, OAS2, OAS3, OASL, OCIAD1, OGFR, OPHN1, OTUD5, PAK1, PARP10, PARP11, PARP12, PARP14, PARP3, PARP9, PARVG, PBX1, PDIA4, PFKFB4, PGP, PHC2, PIEZO1, PIK3AP1, PIM1, PLAAT3, PLAC8, PLAT, PLAUR, PLBD1, PLEKHA4, PLEKHH2, PLK2, PLVAP, PML, PNPLA7, PNPLA8, POR, PPP1R10, PPP1R15B, PRNP, PRR11, PRXL2C, PSAP, PSMB10, PSMB8, PSMB9, PSME1, PTAFR, PTCH1, PXK, RAB31, RAP2A, RELB, RFFL, RGL2, RHBDD2, RHBDF2, RHOC, RIGI, RNF122, RNF19B, RNF213, RNF31, RNPEP, RORA, RPL13, RPL30, RPL6, RPRD1A, RSAD2, RTP4, S1PR3, SAMD9L, SAMHD1, SAT1, SBNO2, SCNN1A, SDC3, SELENOS, SELENOW, SEMA4D, SEMA4F, SENP6, SERPINE1, SETD7, SETDB2, SFTPB, SFTPC, SFTPD, SHFL, SHISA5, SIGLEC1, SLAIN2, SLC12A2, SLC12A7, SLC15A3, SLC23A2, SLC25A22, SLC25A25, SLC39A7, SLC3A2, SLCO3A1, SLFN5, SMOX, SND1, SNRNP70, SOCS3, SOCS5, SP100, SP110, SPACA6, SPHK1, SPTSSA, ST14, ST3GAL1, ST8SIA2, STARD3, STAT1, STING1, STOM, STT3B, SUGP2, SUN2, TACSTD2, TAF10, TANK, TAP1, TAP2, TAPBP, TBXAS1, TCIRG1, TCP11L1, TET1, TFRC, TGFB3, TGM1, THBS1, THEMIS2, TIMP1, TINAGL1, TLR3, TLR9, TMEM106A, TMEM176B, TMEM184B, TMEM252, TNFAIP2, TNFRSF1B, TOR1AIP1, TOR1AIP2, TOR3A, TRA2A, TRAFD1, TREX1, TRIM14, TRIM21, TRIM25, TSPAN31, TSPO, UBA7, UBE2L6, UBR4, UHMK1, UNC93B1, UTP11, VCAM1, VCAN, VSTM4, VWF, WARS1, WFDC2, XAF1, XDH, YPEL3, ZBP1, ZC3H12A, ZNFX1, ZSCAN29

Column: ppat.1010867.s011.xlsx-S1_File_sheet_K-HUGO_ID
Genes (550): ABCC9, ABHD14B, ABHD4, ABLIM3, ACAA2, ACOD1, ACTL6A, ADAM8, ADAMTS4, ADAMTS6, ADAMTS9, ADAR, ADARB1, ADGRE1, AEN, AGO1, AHNAK, AHNAK2, AIF1, AK3, AKAP5, AKAP7, AKT3, ALAS2, ALDH1A1, ANKFY1, ANKRD40, AP1G2, APBB1IP, APOBEC1, APOD, ARHGAP11A, ARHGAP20, ARHGAP21, ARHGAP30, ARHGAP45, ARHGAP8, ARHGEF10, ARHGEF15, ARID3A, ARID5A, ARRB2, ASCC3, ATF3, ATG101, ATP1A3, AXL, B2M, B4GALNT1, B4GALT5, BBS9, BCAS3, BIRC5, BMPER, BNC2, BNIP3L, BST1, BST2, C1QB, C3AR1, CASP8, CAV2, CCDC25, CCL2, CCL7, CCR5, CD180, CD274, CD300A, CD300LF, CD72, CD74, CDC42BPA, CDCA3, CDH1, CDHR4, CDK14, CDK19, CDKL5, CDKN1A, CDKN2C, CELSR1, CEP350, CFB, CHAF1B, CHMP3, CHMP4B, CHN1, CITED2, CLEC7A, CLIC1, CLIC5, CLMP, CMPK2, CNN2, COL4A1, CORO1A, CORO2A, CORO2B, COTL1, COX7A2L, CPED1, CPNE8, CSF1, CSF2RA, CSRNP1, CTDSP1, CTSB, CTSC, CTSH, CTSS, CTSZ, CXCL10, CXCL13, CXCL14, CXCL16, CXCL9, CYB5D2, CYBB, CYBRD1, CYGB, CYTH3, DAXX, DBNL, DDR2, DDX49, DDX60, DENND4B, DENND5A, DEPTOR, DHX58, DMPK, DOT1L, DPP3, DPYSL2, DTX3L, DUSP16, DYNC1LI2, DYSF, DZIP1L, EFHD2, EHBP1L1, EIF2AK2, EIF2S2, ELOVL1, EMILIN1, ENC1, EPHA2, EPS15, EPSTI1, ESRRA, ETV1, EXOSC10, EZR, F10, FAF2, FAM13A, FBXO30, FCER1G, FCGR2B, FERMT3, FES, FGF1, FHIP2B, FKBP10, FKBP5, FLNA, FMO1, FMO2, FNDC3A, GBP2, GBP4, GBP5, GCH1, GID4, GPC3, GPR35, GRN, GSTM1, GTF2I, GZMB, H3C13, HAP1, HAVCR2, HCK, HDC, HELZ2, HERC6, HIGD2A, HIPK2, HIVEP1, HK2, HLF, HMOX1, HOXB5, HSP90B1, HSPA2, HSPA5, ICAM1, IFFO2, IFI30, IFI44, IFIH1, IFIT2, IFIT3, IFITM3, IFNAR1, IFNLR1, IFRD1, IFT27, IGF2R, IKBKB, IL10RA, IL17RA, IL18BP, IL1RN, IL21R, IL2RA, IL2RG, INMT, INPP5D, IRF7, IRF9, ISG15, ISG20, ITGAV, ITGAX, ITGB2, ITGB3, ITGB6, ITM2C, JCAD, JUNB, KANK2, KCTD10, KDM2B, KIF15, KIF1C, KLF15, KLHL24, KLHL5, KRT18, KRT8, L3MBTL3, LAPTM5, LAT2, LBH, LCN2, LCP1, LDHA, LDLR, LGALS3, LGALS3BP, LGMN, LIMCH1, LRIG1, LRRC25, LRRC58, LST1, LTO1, LY6E, LYN, MAP1B, MAP1S, MAP3K20, MAPK13, MAPKAPK2, MAPT, MEF2C, MFGE8, MGLL, MGP, MITD1, MLKL, MME, MMP14, MOV10, MPEG1, MS4A7, MSI2, MSR1, MT-ND2, MTSS2, MTURN, MVP, MX1, MX2, MYC, MYH9, MYO1F, NABP1, NCSTN, NDRG2, NEBL, NECTIN3, NFIB, NHERF2, NHLRC2, NHSL2, NLRC5, NLRX1, NOCT, NOD1, NOD2, NOP56, NPNT, NT5C, OAS2, OAS3, OCIAD1, OPHN1, OTUD5, P2RY13, P3H1, PARD6G, PARL, PARP11, PARP12, PARP14, PARP3, PARP9, PARVG, PAXX, PBX1, PCDHGB5, PCOLCE2, PDE5A, PDPN, PFN1, PGM5, PHACTR1, PHACTR2, PHF2, PID1, PIEZO1, PIK3R5, PIM1, PKM, PKP4, PLA2G7, PLAC8, PLAGL2, PLAT, PLAUR, PLBD1, PLCE1, PLD4, PLEKHA4, PLEKHH2, PLK2, PLPP3, PLXNA2, PLXNB2, PML, PNP, PNPLA6, PNPLA7, PNPLA8, PNRC1, POLE, PPP1R14A, PPP1R15B, PPP1R8, PPP6R1, PRC1, PRDM6, PREX2, PRXL2C, PSAP, PSMA7, PSMB10, PSMB8, PSMB9, PSME1, PTAFR, PTAR1, PTCH1, RAB8A, RAMAC, RASA4, RASGRP3, RBL2, RBPMS, RCAN2, RELB, REPS2, RETREG2, RFFL, RGL2, RHOQ, RIGI, RIPPLY3, RNF121, RNF213, ROMO1, RORA, RPL30, RPS4X, RRAGD, RSAD2, RTKN2, RTP4, RUNX1T1, RUNX2, RUNX3, RUSC2, SAMD9L, SAMHD1, SAT1, SBF1, SBNO2, SCIMP, SCNN1A, SCRN1, SDC2, SDC3, SEC14L3, SEC23B, SELENOS, SEMA4D, SENP6, SEPTIN2, SEPTIN3, SERPINE1, SESN2, SESN3, SETD7, SFMBT1, SFSWAP, SFTPD, SH3BP2, SH3PXD2A, SHFL, SIGLEC1, SLAMF9, SLC12A2, SLC12A9, SLC15A3, SLC19A2, SLC23A2, SLC25A22, SLC25A25, SLC25A51, SLC39A7, SLC39A8, SLC7A5, SLC7A8, SMAD5, SMIM14, SMOX, SNAPIN, SND1, SNRNP70, SOCS3, SOD1, SORCS2, SORD, SP100, SP110, SPACA6, SPECC1L, SPHK1, SPP1, SPTLC1, ST14, ST8SIA2, STARD10, STARD13, STARD3, STAT1, STING1, STMN2, STT3B, SUGP2, SUN2, SVEP1, SYNPO2, TACSTD2, TAF10, TANK, TAP1, TAP2, TAPBP, TBC1D1, TBXAS1, TCIRG1, TET1, TGFB3, TGFBI, TGM1, THBS1, THEMIS2, TIFAB, TIMP1, TIMP2, TINAGL1, TLR2, TLR7, TLR9, TMEM100, TMEM106A, TMEM176B, TMEM252, TMEM86A, TNC, TNFAIP2, TNFRSF1B, TNS1, TNS3, TOR1AIP2, TOR2A, TOR3A, TRAFD1, TREM1, TREX1, TRIM21, TRIM25, TRIM44, TSKU, TSPAN31, TSPO, TUBB6, UBA7, UBE2L6, UHMK1, UHRF1, UNC93B1, USP18, USP37, USP39, UTP11, VAC14, VAV1, VCAM1, VMP1, VSIG10, WFDC2, WIPF3, WWP1, XAF1, XDH, YPEL2, ZBP1, ZBTB20, ZBTB4, ZBTB49, ZC3H11A, ZC3H12A, ZNFX1, ZSCAN29

Column: ppat.1010867.s011.xlsx-S1_File_sheet_L-HUGO_ID
Genes (529): AARS1, ABCC9, ABHD14B, ABHD4, ABLIM3, ACAA2, ACOD1, ACTL6A, ADAM8, ADAMTS4, ADAMTS6, ADAMTS9, ADAR, ADARB1, ADGRE1, AEN, AGO1, AHNAK, AHNAK2, AIF1, AK3, AKAP5, AKAP7, AKT3, ALAS2, ANKFY1, ANKRD40, AP1G2, APBB1IP, APOBEC1, APOD, ARHGAP20, ARHGAP21, ARHGAP30, ARHGAP45, ARHGEF10, ARHGEF15, ARID3A, ARID5A, ARRB2, ASCC3, ATF3, ATG101, ATP1A3, AXL, B2M, B4GALNT1, B4GALT5, BBS9, BCAS3, BIRC5, BMPER, BNC2, BNIP3L, BST1, BST2, C1QB, C3AR1, CASP8, CAV2, CCDC25, CCL2, CCL7, CCR5, CD180, CD274, CD72, CD74, CDC42BPA, CDCA3, CDH1, CDHR4, CDK14, CDK19, CDKL5, CDKN1A, CDKN2C, CELSR1, CEP350, CHAF1B, CHMP3, CHMP4B, CHN1, CITED2, CLEC7A, CLIC1, CLIC5, CLMP, CMPK2, CNN2, COL4A1, CORO1A, CORO2A, CORO2B, COTL1, COX7A2L, CPED1, CPNE8, CSF1, CSRNP1, CTDSP1, CTPS1, CTSB, CTSC, CTSH, CTSS, CTSZ, CXCL10, CXCL13, CXCL14, CXCL16, CXCL9, CYB5D2, CYBB, CYBRD1, CYGB, CYP51A1, CYTH3, DAXX, DBNL, DDR2, DDX49, DDX60, DENND4B, DENND5A, DEPTOR, DHX58, DMPK, DOT1L, DPP3, DPYSL2, DTX3L, DUSP16, DYNC1LI2, DYSF, DZIP1L, EFHD2, EHBP1L1, EIF2AK2, EIF2S2, ELOVL1, EMILIN1, ENC1, EPHA2, EPS15, EPSTI1, ESRRA, ETV1, EXOSC10, EZR, F10, FAF2, FAM13A, FBXO30, FCER1G, FERMT3, FES, FGF1, FHIP2B, FKBP10, FKBP5, FLNA, FMO1, FMO2, FNDC3A, GBP5, GCH1, GID4, GPC3, GPR35, GRN, GTF2I, H1-3, H1-5, HAP1, HAVCR2, HCK, HDC, HELZ2, HERC6, HIPK2, HIVEP1, HK2, HLF, HMOX1, HOXB5, HSP90B1, HSPA2, HSPA5, ICAM1, IFI30, IFI44, IFIH1, IFIT2, IFNAR1, IFNLR1, IFRD1, IFT27, IGF2R, IKBKB, IL10RA, IL17RA, IL18BP, IL1RN, IL21R, IL2RA, IL4R, INPP5D, IRF7, IRF9, ISG15, ISG20, ITGAV, ITGAX, ITGB3, ITGB6, ITM2C, JCAD, JUNB, KANK2, KCTD10, KDM2B, KIF15, KIF1C, KLF15, KLHL24, KLHL5, KRT18, KRT8, L3MBTL3, LAPTM5, LAT2, LBH, LCN2, LCP1, LDHA, LDLR, LGALS3, LGALS3BP, LGMN, LIMCH1, LRIG1, LRRC25, LRRC58, LST1, LTO1, LY6E, LYN, MAP1B, MAP1S, MAP3K20, MAPK13, MAPKAPK2, MAPT, MEF2C, MFGE8, MGLL, MGP, MITD1, MLKL, MME, MMP14, MOV10, MS4A7, MSI2, MSR1, MT-ND2, MTSS2, MTURN, MVP, MYC, MYH9, MYO1F, NABP1, NCSTN, NDRG2, NEBL, NECTIN3, NFIB, NHERF2, NHLRC2, NHSL2, NLRC5, NLRX1, NOCT, NOD1, NOD2, NOP56, NPNT, NT5C, OAS2, OAS3, OASL, OCIAD1, OPHN1, OTUD5, P2RY13, P3H1, PARD6G, PARL, PARP11, PARP12, PARP14, PARP3, PARP9, PARVG, PAXX, PBX1, PCDHGB5, PCOLCE2, PDE5A, PDPN, PFN1, PGM5, PHACTR1, PHACTR2, PHF2, PID1, PIEZO1, PIK3R5, PIM1, PKM, PKP4, PLA2G7, PLAC8, PLAGL2, PLAT, PLAUR, PLBD1, PLCE1, PLD4, PLEKHA4, PLEKHH2, PLK2, PLPP3, PLXNA2, PLXNB2, PML, PNPLA6, PNPLA7, PNPLA8, PNRC1, POLE, PPP1R14A, PPP1R15B, PPP1R8, PPP6R1, PRC1, PRDM6, PREX2, PRXL2C, PSAP, PSMA7, PSMB10, PSMB8, PSMB9, PSME1, PTAFR, PTAR1, PTCH1, QKI, RAB8A, RASGRP3, RBL2, RBPMS, RCAN2, RELB, REPS2, RETREG2, RFFL, RGL2, RHOQ, RIGI, RIPPLY3, RNF121, RNF213, ROMO1, RORA, RPL30, RPS4X, RRAGD, RSAD2, RTKN2, RTP4, RUNX1T1, RUNX2, RUNX3, RUSC2, SAMD9L, SAMHD1, SAT1, SBF1, SBNO2, SCIMP, SCNN1A, SCRN1, SDC2, SDC3, SEC14L3, SEC23B, SELENOS, SEMA4D, SENP6, SEPTIN3, SERPINE1, SESN2, SESN3, SETD7, SFMBT1, SFSWAP, SFTPD, SH3BP2, SH3PXD2A, SHFL, SIGLEC1, SLAMF9, SLC12A2, SLC12A9, SLC15A3, SLC19A2, SLC23A2, SLC25A22, SLC25A25, SLC25A51, SLC39A7, SLC39A8, SLC7A5, SLC7A8, SMAD5, SMIM14, SMOX, SNAPIN, SND1, SNRNP70, SOCS3, SOD1, SORCS2, SORD, SP100, SP110, SPACA6, SPHK1, SPP1, SPTLC1, ST14, ST8SIA2, STARD10, STARD13, STARD3, STAT1, STING1, STMN2, STT3B, SUGP2, SUN2, SVEP1, SYNPO2, TACSTD2, TAF10, TANK, TAP1, TAP2, TAPBP, TBC1D1, TBXAS1, TCIRG1, TET1, TGFB3, TGFBI, TGM1, THBS1, THEMIS2, TIFAB, TIMP1, TIMP2, TINAGL1, TLR2, TLR7, TLR9, TMEM100, TMEM106A, TMEM176B, TMEM252, TMEM86A, TNC, TNFAIP2, TNFRSF1B, TNS1, TNS3, TOR1AIP2, TOR2A, TOR3A, TRAFD1, TREM1, TREX1, TRIM21, TRIM25, TRIM44, TSKU, TSPAN31, TSPO, TUBB6, UBA7, UBE2L6, UHMK1, UHRF1, UNC93B1, USP37, USP39, UTP11, VAC14, VAV1, VCAM1, VMP1, VSIG10, WARS1, WFDC2, WIPF3, WWP1, XAF1, XDH, YPEL2, ZBP1, ZBTB20, ZBTB4, ZBTB49, ZC3H12A, ZNFX1, ZSCAN29

Column: ppat.1010867.s011.xlsx-S1_File_sheet_N-HUGO_ID
Genes (2077): AAR2, ABCA1, ABCA7, ABCB10, ABCB9, ABCC3, ABCC4, ABCC9, ABCD4, ABCF3, ABHD4, ABITRAM, ABLIM3, ACADS, ACAT2, ACBD5, ACKR3, ACOD1, ACOT9, ACP2, ACTB, ACTL6A, ACTN1, ADAM10, ADAM15, ADAM17, ADAM8, ADAMTS14, ADAMTS15, ADAMTS2, ADAMTS4, ADAMTS9, ADAMTSL4, ADAP1, ADAR, ADARB1, ADCY7, ADD3, ADGRE1, ADGRG5, ADK, ADM, ADRA1A, AEN, AFAP1L1, AFF3, AFG3L2, AGAP1, AGAP3, AGER, AGO1, AGPAT2, AGPAT4, AGRN, AHR, AIF1, AK3, AKAP7, AKAP8, AKT2, AKT3, AKTIP, ALAS2, ALDH1A1, ALDH3A2, ALDH6A1, ALDH9A1, AMDHD2, AMN1, AMOTL1, AMPH, ANAPC11, ANKLE2, ANKRD33B, ANKRD40, ANKRD50, ANO1, ANO6, ANPEP, ANXA4, ANXA6, AOAH, AOPEP, AP1G2, AP2S1, AP5S1, APBB1IP, APBB3, APLN, APOBEC1, APOD, APOE, APOL6, APRT, AQP5, AR, ARAP2, ARFGAP1, ARFGEF2, ARFGEF3, ARG1, ARHGAP20, ARHGAP21, ARHGAP28, ARHGAP29, ARHGAP30, ARHGAP32, ARHGAP4, ARHGAP45, ARHGAP5, ARHGAP8, ARHGEF10, ARHGEF12, ARHGEF15, ARHGEF25, ARHGEF3, ARHGEF38, ARID3A, ARID5A, ARIH2, ARL2BP, ARL5A, ARL5B, ARL6IP5, ARPC4, ARPP19, ARRB1, ARRB2, ARRDC1, ARRDC2, ARRDC3, ARSA, ASAH1, ASAP1, ASCC3, ASPM, ATF3, ATF5, ATF6B, ATG101, ATG2A, ATG4D, ATG9A, ATP10A, ATP10D, ATP13A1, ATP13A2, ATP1A1, ATP1A3, ATP1B1, ATP2A2, ATP6V0A1, ATP6V0B, ATP6V0C, ATP8B1, ATP8B4, ATXN10, AUP1, AURKB, AVPI1, AXL, B2M, B3GALT2, B3GNT8, B4GALNT1, B4GALNT4, B4GALT1, B4GALT4, B4GALT5, BACE2, BAK1, BATF2, BAZ1A, BBS9, BCAM, BCL2, BCL2L2, BHLHE40, BICC1, BICD1, BICRAL, BIRC5, BMI1, BMP3, BMP6, BMPER, BMPR1A, BNC2, BNIP2, BNIP3L, BPGM, BPIFB1, BRAT1, BRCA1, BST1, BST2, BTBD19, BTBD3, BTBD7, BTRC, C1QA, C1QB, C1QC, C1QTNF5, C1QTNF7, C3, C3AR1, C4B, C5AR1, CABIN1, CALHM6, CALM3, CALR, CAMK2N1, CAPG, CARMIL2, CARNMT1, CASP7, CASP8, CAT, CAV1, CAV2, CAVIN2, CBFA2T3, CBX4, CCDC120, CCDC15, CCDC17, CCDC187, CCDC22, CCDC25, CCDC50, CCDC77, CCDC85A, CCDC88C, CCDC9, CCL2, CCL22, CCL3, CCL7, CCN2, CCND2, CCNE1, CCNF, CCNG1, CCNI, CCNY, CCR1, CCR5, CCSER2, CD151, CD180, CD2, CD200, CD274, CD276, CD28, CD300A, CD300LF, CD38, CD3D, CD3E, CD40, CD44, CD52, CD6, CD72, CD74, CD84, CD8A, CD93, CDC42BPA, CDC42BPG, CDC45, CDC50A, CDCA2, CDCA3, CDH1, CDHR4, CDIPT, CDK14, CDK19, CDK2AP1, CDKL5, CDKN1B, CDKN1C, CDO1, CDT1, CEBPG, CELSR1, CELSR2, CENPB, CENPE, CEP112, CEP135, CEP170B, CEP295NL, CEP350, CEP55, CERS6, CETN2, CFAP45, CFAP46, CFAP77, CFB, CFL1, CFLAR, CGN, CGNL1, CH25H, CHAF1A, CHAF1B, CHD7, CHKB, CHL1, CHMP3, CHMP4B, CHN1, CHN2, CHP1, CHRNB1, CHST2, CHSY3, CHTF18, CIITA, CILK1, CITED2, CKAP4, CLASRP, CLCA1, CLCN5, CLCN7, CLDN3, CLDN7, CLEC12A, CLEC1A, CLEC2D, CLEC5A, CLEC9A, CLIC1, CLINT1, CLIP3, CLIP4, CLMP, CLOCK, CLPTM1, CLSPN, CLU, CLYBL, CMTM7, CMTR1, CNKSR1, CNN1, CNN2, CNOT12, CNOT3, CNOT6L, CNTRL, COA5, COASY, COL14A1, COL16A1, COL1A1, COL1A2, COL3A1, COL4A1, COL4A2, COL4A3, COL5A1, COL5A2, COL6A1, COL6A3, COPZ2, COQ2, CORO1A, CORO1B, CORO2A, CORO2B, CORO7, COTL1, COX7A2L, COXFA4L2, CP, CPD, CPED1, CPLX2, CPM, CPNE3, CPNE8, CPSF6, CPXM1, CRACD, CREB3, CREB3L1, CREBL2, CREBRF, CRIP2, CRISPLD2, CRYAB, CRYBG1, CSDE1, CSF1, CSF1R, CSF2RA, CSF2RB, CSNK1G2, CSRNP1, CSTB, CTDSP1, CTDSP2, CTDSPL, CTNNB1, CTNS, CTSA, CTSB, CTSC, CTSD, CTSH, CTSK, CTSS, CTSZ, CUL9, CUTA, CX3CR1, CXCL10, CXCL13, CXCL16, CXCL9, CXCR3, CYB561D1, CYB5A, CYB5R3, CYBA, CYBB, CYBRD1, CYC1, CYFIP2, CYGB, CYREN, CYRIB, CYTH3, CYTH4, CYYR1, DACH1, DAG1, DAPK3, DAXX, DBN1, DBNL, DCAF15, DCPH1, DCUN1D4, DDHD1, DDOST, DDR1, DDR2, DDX24, DDX31, DDX39A, DDX39B, DDX49, DDX59, DDX60, DENND2D, DENND4B, DENND5A, DENND6A, DEPTOR, DGKQ, DGUOK, DHDH, DHRS7B, DHX58, DIAPH3, DIP2C, DKK3, DLC1, DLG1, DLGAP5, DMPK, DMTN, DMXL2, DNA2, DNAAF3, DNAH9, DNAJB4, DNM1, DNMT1, DNPEP, DOCK1, DOCK10, DOCK2, DOK3, DOT1L, DPEP2, DPH2, DPH3, DPP3, DPT, DPY30, DPYSL2, DPYSL5, DTNA, DTX3L, DUS3L, DUSP1, DUSP22, DUSP6, DYNC1H1, DYNC1LI2, DYNLL2, DYNLT3, DYSF, DZIP1L, E2F1, E2F2, E2F6, E2F7, EBF1, EBP, ECE1, ECM1, ECT2, EDEM2, EDN1, EDNRB, EEF2, EEIG2, EFHD2, EFR3A, EFTUD2, EGLN1, EGR1, EHBP1L1, EHD2, EHD4, EID1, EIF2AK2, EIF2B4, EIF3B, EIF3C, EIF3H, EIF4A1, EIF4EBP2, EIF4G1, EIF6, ELF2, ELN, ELOVL1, EMC1, EMILIN1, EML1, EMP1, EMP3, ENAH, ENC1, ENO1, ENTPD1, ENTPD6, ENTPD7, EPAS1, EPB41L4B, EPCAM, EPHA2, EPN2, EPN3, EPS8, EPSTI1, ERBB2, EREG, ERG, ERLEC1, ERLIN2, ERMP1, ESPL1, ESRRA, ETAA1, ETS1, ETV1, EVI5, EXD2, EXOSC10, EZR, F10, F11R, F2R, F3, F7, FAABTP, FADS1, FADS3, FAF2, FAM124A, FAM13A, FAM149A, FAM163B, FAM168B, FAM220A, FAM32A, FAM43A, FANCA, FAS, FAT1, FAT3, FBN1, FBXL19, FBXO30, FBXO32, FCER1G, FCGR2B, FDX1, FEM1B, FEN1, FERMT3, FES, FGF1, FGF10, FGFBP1, FGL2, FHL3, FHOD1, FIGNL1, FITM2, FKBP10, FKBP5, FLNA, FLNB, FLRT3, FMO1, FMO2, FN1, FNBP4, FOS, FOSL1, FOXF2, FOXN3, FOXP1, FOXP3, FOXRED2, FST, FSTL1, FURIN, FXYD1, FXYD6, FYCO1, FZD6, FZR1, G0S2, GAA, GABARAPL1, GADD45G, GALE, GALK1, GALNS, GALNT16, GALNT18, GALNT3, GALNT6, GALNT7, GANAB, GAPDH, GART, GATAD1, GATM, GBA1, GBP2, GBP4, GBP5, GBP6, GCH1, GCN1, GDPD2, GFPT1, GID4, GIPC3, GJA4, GLG1, GLO1, GLP1R, GLTP, GMFB, GMPR2, GNAI1, GNAO1, GNAS, GNB1, GNB2, GNG11, GNG2, GNPTAB, GNS, GOLM2, GPBP1, GPM6B, GPNMB, GPR108, GPR35, GPRC5A, GPRC5B, GPX7, GRINA, GRIPAP1, GRK5, GRN, GSK3B, GSTM1, GSTM2, GTF2A1, GTF2F1, GTF2F2, GTF2H4, GTF2I, GTF3C6, GTPBP10, GUCY1A1, GZMA, GZMB, H2AZ1, H2BC3, H2BC6, H2BC8, H2BC9, H3C1, H3C11, H3C13, H3C15, H3C2, H3C3, H3C7, HAGH, HAGHL, HAP1, HAS1, HASPIN, HAVCR2, HBEGF, HCFC1R1, HCK, HCLS1, HECTD1, HEG1, HELQ, HELZ2, HERC6, HEY1, HIF3A, HIP1R, HIPK1, HIPK2, HIVEP1, HK1, HK2, HK3, HLF, HMBOX1, HMCN1, HMGB2, HMGCLL1, HMGXB3, HMOX1, HNRNPA2B1, HNRNPH2, HNRNPM, HOGA1, HOXB5, HP, HPGD, HPSE, HR, HROB, HSBP1, HSD17B12, HSP90B1, HSPA13, HSPA2, HSPA5, HSPG2, HSPH1, HTRA3, HVCN1, ICAM1, ICOS, ID2, IDS, IDUA, IER3, IFFO2, IFI30, IFI44, IFIH1, IFIT2, IFIT3, IFITM3, IFNAR1, IFNG, IFT20, IGF2, IGF2R, IGSF10, IGSF6, IGSF8, IKBKB, IKBKE, IKZF3, IL10RA, IL12RB1, IL17RA, IL18BP, IL18R1, IL18RAP, IL1R2, IL1RN, IL21R, IL2RA, IL2RB, IL2RG, IL33, ILDR1, INAVA, INCENP, INF2, INMT, INPP5D, INSYN2B, INTS1, IQGAP1, IQGAP3, IRF1, IRF7, IRF9, IRS1, ISG15, ISOC1, ITGA2B, ITGA3, ITGA4, ITGA6, ITGAL, ITGAM, ITGAV, ITGAX, ITGB2, ITGB3, ITGB6, ITM2C, ITPR1, ITPR3, ITSN1, JAK3, JCAD, JUNB, JUP, KANK2, KATNB1, KCNA2, KCNA3, KCNJ2, KCNJ8, KCNK5, KCTD10, KCTD2, KCTD21, KDM2B, KDM4B, KDR, KEAP1, KHNYN, KIF15, KIF1C, KIF20A, KIF22, KIF23, KIF24, KIF26A, KIF26B, KIF2C, KIF5B, KIFAP3, KLF12, KLF15, KLF7, KLF9, KLHDC4, KLHL13, KLHL24, KLHL42, KLHL5, KLHL6, KNL1, KRT18, KRT19, KRT7, KRT8, L3MBTL3, LAMA5, LAMB1, LAMB3, LAMC2, LAMP1, LAPTM5, LARGE2, LARP1, LARP7, LARS2, LASP1, LAT2, LATS2, LAX1, LBH, LCN2, LCP1, LCP2, LDB2, LDHA, LDLR, LENG8, LGALS3, LGALS3BP, LGMN, LIG4, LIMCH1, LIPG, LIX1L, LMF2, LMNB1, LMO7, LNPK, LONP1, LOX, LOXL1, LPCAT2, LPCAT3, LPCAT4, LPXN, LRAT, LRG1, LRIG1, LRP1, LRP10, LRP8, LRPAP1, LRRC25, LRRC58, LRRC59, LRRC75A, LRRC8A, LRRC8B, LRRC8C, LRRFIP1, LRSAM1, LSM14A, LSM4, LTBP2, LTF, LTO1, LUC7L2, LY6E, LY75, LY9, LYN, LYSMD4, LYVE1, MAB21L4, MACO1, MAD2L2, MAFB, MAK, MALT1, MAML2, MAMLD1, MAMSTR, MAN2B2, MAP1B, MAP1LC3A, MAP1S, MAP3K2, MAP3K20, MAP3K9, MAP4, MAP4K2, MAPK1, MAPK13, MAPK14, MAPK15, MAPK3, MAPRE1, MAPT, MARCHF1, MARCHF2, MARCHF8, MARCO, MARF1, MARVELD3, MAT1A, MAT2A, MCAM, MCC, MCM4, MDK, ME1, MED24, MED28, MEF2A, MEF2C, MEIS2, MELK, MEOX1, MEOX2, METTL4, MEX3D, MFGE8, MFN2, MGLL, MGP, MGST1, MIB1, MICAL1, MID1IP1, MID2, MIDN, MIEF2, MIER1, MIF4GD, MIGA1, MIIP, MILR1, MIMS2, MINDY2, MIOS, MIS18BP1, MISP, MITD1, MKI67, MLEC, MLKL, MME, MMP14, MMP2, MN1, MOB1A, MOGS, MOV10, MPEG1, MRC1, MRPL12, MRPL2, MRPL3, MRPL54, MRPS26, MRTO4, MS4A4A, MS4A7, MSI2, MSL2, MSR1, MSRB3, MT-ND2, MTFMT, MTMR6, MTRES1, MTSS2, MTURN, MTUS1, MUC4, MUC5B, MVP, MX1, MXI1, MYBBP1A, MYBL2, MYC, MYCT1, MYH10, MYH9, MYL12B, MYLK, MYO1F, MYO1G, MYO5B, MYO6, MYO9B, MYOCD, MYOF, NAAA, NABP1, NAGA, NAP1L1, NAPSA, NASP, NAT9, NAXE, NBEAL2, NBL1, NCALD, NCBP1, NCEH1, NCKAP5, NCSTN, NDC80, NDNF, NDOR1, NDRG1, NDRG2, NDRG3, NDUFA10, NDUFA11, NDUFS5, NEB, NEBL, NECTIN2, NECTIN3, NEDD4, NEK7, NEK9, NEMP1, NET1, NEXN, NF2, NFAT5, NFIA, NFIB, NFIX, NFKBIE, NHERF2, NHLRC2, NIBAN1, NID1, NID2, NIPAL1, NIPAL3, NKD2, NKG7, NKTR, NLRC5, NLRX1, NMRAL1, NMT1, NOA1, NOC4L, NOCT, NOD1, NOD2, NOP2, NOP56, NOS2, NOS3, NOSTRIN, NOTCH1, NOTCH2, NOX4, NPC2, NPNT, NPR1, NPR3, NPTN, NR1D1, NR1D2, NR2F2, NR3C1, NR3C2, NR4A1, NR4A2, NR4A3, NREP, NSD2, NSFL1C, NT5C, NT5M, NTN4, NTPCR, NUAK1, NUAK2, NUBP1, NUBP2, NUCB1, NUCLEOLIN, NUDT22, NUDT4, NUDT5, NXF1, NXN, OAF, OAS2, OAS3, OCIAD1, OCSTAMP, ODF2, ODF2L, OGFR, OGN, OGT, OLFML2B, OPHN1, OS9, OSMR, OSTF1, OSTM1, OTUB2, OTUD5, OXCT1, OXSR1, P2RX7, P2RY13, P2RY14, P3H1, P4HB, PAIP2B, PALLD, PALS1, PANK1, PAPSS2, PARD6G, PARL, PARP10, PARP12, PARP14, PARP3, PARP9, PARVA, PARVG, PBX1, PCDH7, PCDHGA10, PCDHGB5, PCDHGB7, PCLAF, PCLO, PCMTD1, PCMTD2, PCOLCE2, PCP4L1, PCSK5, PDCD1, PDE5A, PDE7A, PDE7B, PDE8B, PDGFC, PDGFRB, PDIA3, PDIA4, PDIA6, PDLIM3, PDLIM7, PDPN, PDZD2, PEAK1, PFAS, PFKFB4, PFN1, PGAM1, PGGHG, PGK1, PGLS, PGM2L1, PGM5, PGP, PGPEP1, PHACTR1, PHACTR2, PHB2, PHF13, PHF19, PHF2, PHLDA1, PHLPP1, PICK1, PID1, PIDD1, PIEZO1, PIGO, PIGS, PIGT, PIK3AP1, PIK3CD, PIK3IP1, PIK3R4, PIK3R5, PIK3R6, PIM1, PINK1, PIP4K2B, PISD, PITHD1, PITPNC1, PITPNM1, PITPNM2, PKHD1, PKIA, PKM, PKN1, PKP3, PKP4, PLA1A, PLA2G4A, PLA2G7, PLAAT3, PLAC8, PLAGL1, PLAGL2, PLAT, PLAU, PLAUR, PLBD1, PLCD1, PLCE1, PLD3, PLD4, PLEC, PLEKHA3, PLEKHA6, PLEKHA7, PLEKHB1, PLEKHH2, PLEKHN1, PLEKHO2, PLGRKT, PLIN2, PLK3, PLOD2, PLOD3, PLPP1, PLPP3, PLPPR3, PLSCR4, PLVAP, PLXNA1, PLXNA2, PLXNB2, PML, PMM2, PNKD, PNO1, PNPLA6, PNPLA7, PNPLA8, PNPO, PNRC1, PODNL1, POGK, POLA2, POLD1, POLE, POLL, POLR2M, POR, PPARGC1B, PPFIA4, PPIB, PPIC, PPIL2, PPL, PPM1B, PPM1F, PPM1K, PPP1CB, PPP1R14A, PPP1R14C, PPP1R15B, PPP1R16B, PPP1R2, PPP2CB, PPP6R1, PRC1, PRDM15, PRDM6, PRDX4, PRDX5, PREB, PRELP, PREX2, PRG4, PRICKLE1, PRICKLE2, PRKAR2B, PRKCE, PRKD3, PRKG1, PRMT1, PRNP, PROCR, PRODH, PROX1, PRPF38B, PRPF40A, PRPF40B, PRPS2, PRR3, PRR5, PRRC1, PRRX1, PRSS8, PRUNE2, PRXL2C, PSAP, PSAT1, PSD4, PSEN2, PSMA5, PSMA7, PSMB1, PSMB10, PSMB3, PSMB6, PSMB8, PSMB9, PSMD2, PSMD3, PSMD4, PSME1, PSME2, PSMF1, PSTPIP1, PSTPIP2, PTAFR, PTAR1, PTCH1, PTCH2, PTDSS2, PTEN, PTGER2, PTGES, PTGFRN, PTGS1, PTK7, PTP4A1, PTP4A2, PTP4A3, PTPN14, PTPN2, PTPN22, PTPN4, PTPN6, PTPRC, PTPRF, PTPRJ, PTPRK, PTTG1IP, PUM2, PURA, PURB, PUS1, PUS10, PVR, PYCARD, PYGM, QPCTL, QSER1, QSOX1, R3HDM2, RAB20, RAB22A, RAB25, RAB2A, RAB31, RAB3D, RAB6A, RAB6B, RAC1, RACGAP1, RAD18, RAD50, RAE1, RALBP1, RAMAC, RAP2A, RARRES2, RASA4, RASGEF1A, RASGRF2, RASGRP3, RASL10B, RASSF1, RASSF3, RASSF9, RAVER2, RBBP8, RBBP9, RBFA, RBM22, RBM25, RBM3, RBM33, RBM34, RBM45, RBM4B, RBMS3, RBP1, RBPMS, RCAN2, RELCH, REPS2, RERE, RFFL, RFK, RFTN2, RGL1, RGMA, RGS16, RGS2, RHBDF2, RHOC, RHOF, RHOQ, RIGI, RILPL2, RIN1, RIPK3, RIPK4, RIPOR1, RIPPLY3, RMND5A, RND1, RNF11, RNF111, RNF121, RNF122, RNF141, RNF144A, RNF149, RNF150, RNF180, RNF19B, RNF213, ROBO4, ROCK2, ROR1, RORA, RPL13, RPL17, RPL27, RPL30, RPL7, RPN1, RPS16, RPS29, RPS4X, RRAGD, RRAS2, RRBP1, RRM1, RRM2, RRM2B, RRP15, RSAD2, RTKN, RTKN2, RTN4, RTN4RL2, RTP4, RUBCNL, RUNX1T1, RUNX2, RUNX3, RUSC2, RXRA, S100A6, S1PR1, S1PR2, S1PR3, SACK1H, SAMD12, SAMD9L, SAMHD1, SART1, SAT1, SAV1, SBDS, SBF1, SBNO2, SCAMP2, SCIMP, SCN7A, SCNN1A, SCNN1G, SCPEP1, SCRN1, SCRN3, SCUBE1, SDC1, SDC2, SDC3, SDC4, SDK2, SEC14L3, SEC23B, SEC61A1, SEC61A2, SEL1L, SELENOP, SELENOS, SELP, SELPLG, SEMA4A, SEMA4D, SEMA4F, SEMA6A, SEMA6B, SEMA7A, SENP6, SEPTIN11, SEPTIN2, SEPTIN3, SERPINE1, SERPING1, SESN2, SESN3, SETBP1, SETD7, SETDB2, SFI1, SFMBT1, SFN, SFR1, SFRP1, SFSWAP, SFTPB, SFTPC, SFTPD, SGK1, SGPL1, SGSM3, SH2D2A, SH3BGRL, SH3BGRL3, SH3BP2, SH3BP5, SH3D19, SH3GLB1, SH3PXD2A, SH3PXD2B, SH3RF1, SHE, SHFL, SHISA5, SIGLEC1, SIKE1, SIN3B, SIRPA, SIRT7, SKAP1, SKIC2, SLA, SLAIN2, SLAMF8, SLAMF9, SLC11A1, SLC11A2, SLC12A2, SLC12A4, SLC12A7, SLC12A9, SLC15A3, SLC16A1, SLC16A11, SLC16A3, SLC16A6, SLC16A9, SLC19A2, SLC20A1, SLC22A17, SLC23A2, SLC25A23, SLC25A32, SLC25A35, SLC25A40, SLC25A5, SLC25A51, SLC26A2, SLC26A9, SLC27A1, SLC29A3, SLC2A1, SLC2A6, SLC30A1, SLC30A4, SLC35B3, SLC35F6, SLC36A1, SLC37A2, SLC38A10, SLC38A12, SLC38A2, SLC38A5, SLC38A9, SLC39A1, SLC39A11, SLC39A14, SLC39A7, SLC3A2, SLC44A2, SLC48A1, SLC52A2, SLC5A3, SLC60A1, SLC66A1, SLC66A2, SLC6A6, SLC6A9, SLC75A1, SLC7A1, SLC7A2, SLC7A5, SLC7A6OS, SLC7A8, SLC8B1, SLC9A1, SLC9A8, SLCO3A1, SLX4, SMAD5, SMAD6, SMARCA2, SMARCA4, SMARCB1, SMCHD1, SMG5, SMIM1, SMIM14, SMOX, SMPDL3B, SMURF2, SMYD5, SNAPIN, SND1, SNN, SNRK, SNRNP70, SNX10, SNX17, SNX19, SNX3, SNX33, SOCS3, SOCS5, SOCS7, SOD1, SON, SORBS2, SORCS2, SORD, SOX18, SOX5, SOX7, SP100, SP110, SPACA6, SPAG5, SPARCL1, SPDL1, SPECC1L, SPG7, SPHK1, SPIN1, SPINT1, SPINT2, SPNS1, SPON1, SPOP, SPP1, SPTBN1, SPTLC1, SPTLC2, SPTSSA, SRI, SRPK1, SRR, SRRM2, SRRT, SRSF11, SRSF5, SSBP3, SSPN, SSR3, SSU72, ST14, ST3GAL1, ST8SIA2, STAB1, STARD10, STARD13, STARD3, STAT1, STING1, STK11IP, STK36, STMN2, STOM, STON1, STON2, STT3B, STX7, STXBP2, STXBP4, STXBP6, SUCO, SUDS3, SUGP2, SUN2, SURF4, SUSD6, SVEP1, SWI5, SYNGR2, SYNM, SYNPO2, SZT2, TACC3, TACSTD2, TAF10, TAF1D, TAF9B, TAL1, TANK, TAOK1, TAP1, TAP2, TAPBP, TAPBPL, TARM1, TARS2, TBC1D1, TBC1D10C, TBC1D30, TBCE, TBX2, TBX21, TBX3, TBXAS1, TCAF1, TCEA3, TCF20, TCF21, TCF25, TCF4, TCIRG1, TCP11L1, TET1, TFEB, TFRC, TGFA, TGFB3, TGFBI, TGM1, TGM2, THBS1, THEMIS2, THRA, THUMPD3, THY1, TIMM50, TIMP1, TIMP2, TINAGL1, TJP1, TLE5, TLN2, TLR1, TLR2, TLR4, TLR7, TLR8, TLR9, TMBIM6, TMC8, TMCC3, TMED10, TMED5, TMED7, TMED9, TMEM100, TMEM106A, TMEM125, TMEM131L, TMEM132A, TMEM14C, TMEM165, TMEM168, TMEM175, TMEM176B, TMEM184B, TMEM201, TMEM205, TMEM209, TMEM214, TMEM219, TMEM252, TMEM268, TMEM37, TMEM38B, TMEM43, TMEM63A, TMEM63B, TMEM65, TMEM67, TMEM86A, TMEM87A, TMEM97, TMOD2, TMTC1, TNC, TNF, TNFAIP2, TNFRSF11A, TNFRSF14, TNFRSF1A, TNFRSF1B, TNFRSF21, TNFRSF4, TNFRSF9, TNFSF12, TNFSF9, TNIP3, TNS1, TNS2, TNS3, TOM1L1, TOM1L2, TOMM40, TOMM6, TOP2A, TOP3A, TOR1AIP2, TOR1B, TOR2A, TPP1, TPT1, TPX2, TRA2A, TRABD2B, TRAF4, TRAFD1, TRAK2, TRAPPC5, TREM1, TREM2, TREX1, TRIM21, TRIM25, TRIM44, TRIP6, TRMT1, TRMT13, TRMT44, TROAP, TRPM2, TRPM6, TSC22D1, TSC22D3, TSHZ2, TSKU, TSNAX, TSPAN13, TSPAN2, TSPAN31, TSPAN4, TSPO, TSR1, TSSC4, TTC13, TTC17, TTC28, TTC39B, TTL, TTYH2, TUBA1C, TUBA4A, TUBA8, TUBB3, TUBB4A, TUBB4B, TUBB6, TULP4, TVP23B, TXNDC11, TXNDC5, TXNL4A, TYK2, U2AF2, UACA, UBA7, UBASH3A, UBC, UBD, UBE2H, UBE2L6, UBE2R2, UBP1, UBR4, UBXN2A, UBXN7, UCHL5, UCP2, UGGT1, UHMK1, UHRF1, ULK2, UNC13D, UNC45B, UNC93B1, UQCRC1, USHBP1, USP18, USP36, USP37, USP39, USP46, UTP11, UTP20, UXS1, VAC14, VAPB, VASN, VAV1, VCAM1, VCAN, VEGFB, VEZF1, VGLL3, VIM, VMP1, VPS13B, VPS26C, VPS54, VSIG10, VSIG2, VSIR, VWA5A, VWF, WASF3, WDR26, WDR37, WDR62, WFDC2, WFS1, WNT7A, WWP1, WWTR1, XAF1, XDH, XPO6, XRCC3, YAP1, YBX1, YPEL2, YPEL3, YWHAQ, YY1, ZAP70, ZBED4, ZBP1, ZBTB20, ZBTB4, ZC3H12A, ZC3H12D, ZC3H7A, ZCCHC24, ZCCHC7, ZDHHC12, ZDHHC21, ZDHHC4, ZEB1, ZFC3H1, ZFHX3, ZHX1, ZHX2, ZHX3, ZMYND11, ZNFX1, ZNHIT2, ZNHIT6, ZNRF1, ZSCAN29, ZSWIM8, ZWILCH, ZZEF1, ZZZ3
